Paper: PMC6954594
Source: Rummagene, which extracts columns of genes from supplementary tables. Genes are given as human symbols even where the study used another organism, and not in the table's order.

Column: 12885_2019_6491_MOESM2_ESM.docx-0-Unnamed_1
Caption: indicated that hydrogen induced TNF/NF-κB and apoptotic pathways in endometrial cancer cells (Additional file **2**)  Additional file 2. Significantly affected pathways and genes. Significantly affected pathways and genes in hydrogen-treated endometrial cancer cells
Genes (11): JUN, JUNB, JUND, NFKBIA, NFKBID, NFKBIE, NFKBIZ, TNF, TNFAIP2, TNFAIP3, TNFRSF21
